Paper: PMC5741701
Source: Rummagene, which extracts columns of genes from supplementary tables. Genes are given as human symbols even where the study used another organism, and not in the table's order.

Column: Data_Sheet_1.xlsx-Table_S1-Symbol
Caption: Click here for additional data file
Genes (313): MOV10, PRDM16, PPP6C, HOXA7, LRRC41, ENTPD1, DNAAF5, JAKMIP1, KIF17, FCHO1, OBSCN, VPS53, ALPP, PCDHB3, SVIL, WDR90, PFDN6, SCCPDH, COL18A1, APOBEC3G, FAM20C, HMOX2, DIP2C, LRP1, NRSN1, LYSMD1, PC, ZNF518B, NRCAM, KCNQ1, SLA2, RHOU, PCGF3, FBXO22, SND1, CTNND2, SDHAF2, ANGPT2, RADIL, MKS1, SOX1, PLEKHG4B, BMP8B, GCC1, FHDC1, RGL2, SEMA3B, R3HDM2, SNTB1, CLTCL1, UPF1, MAPK8IP3, CACNA2D2, IPPK, KHDC1, ZNF71, SREBF1, ST7, FHOD3, PTN, KIAA0319L, ABCC5, MVD, PCDHGA2, GPR15, RASGEF1C, TF, AP2A2, COL4A1, MOCOS, RHPN1, CBLL1, NFATC1, ACYP1, TCIRG1, RNF39, TCF25, ARHGEF17, MYBPH, MYT1L, TNFRSF1B, QTGAL, BANK1, KCNK10, SLC45A4, SLC7A4, BIN1, KCNA5, HDLBP, NSG1, LYPD6, WDR70, RIPOR2, TPH2, GLB1L2, GARIN1A, HNF1B, GNPDA1, WDR35, UNC79, LHCGR, PCDHB12, TIAM1, SLC9D1, LIN28A, ATP2A3, PIGB, GPR151, TOR4A, PDCD1, PRKCZ, MYO16, ALLC, CASD1, ADARB2, KALRN, FBN1, INSC, SAMM50, SART1, DPYSL4, SMOC2, CDH23, NR2E1, RNF144A, LY6G5C, RGMA, RGS12, SPG21, EHMT2, ZFYVE28, CSF1R, PON3, PIK3CD, TIAL1, PLEKHM2, AP2S1, ATP13A2, KLHL26, ESRRG, CCDC40, DGKQ, MEST, MAPK14, HEPACAM, PRKAR1B, PLA2G4F, BRD9, MAP1LC3A, GRM5, PAXBP1, ECHDC2, ZC3H13, SCARB1, KCNMA1, GLO1, GREM2, MUC20, RXFP3, NCLN, CFAP43, PCDHA2, DRAXIN, MUC5B, RAB19, RBFA, RFX2, TNS3, GABBR1, GSTT1, ZIC4, FNDC3B, PAX6, CYP2F1, HAPLN4, TSHR, PXDN, FERD3L, MRC2, MOSMO, FAT1, PGLYRP2, ADAM8, SLC12A5, MYADML2, TNFRSF25, CCDC102A, PCDHB16, LSAMP, MYO18B, CNTNAP1, SUMF1, WDR81, RALGDS, PIWIL3, SLC2A9, XKR5, BOLA1, ZZEF1, MMP21, SPG7, EIF4G1, ATP11A, ZNF280D, CYB5A, FAM193B, SPEG, HOXA5, CAMKV, PRKN, ZNF586, ZNF831, B4GALT7, RBM4B, POMC, PCDHB15, NPPA, GCK, STAB1, HEATR6, BTBD19, CLSTN2, VPS37B, KIR2DL4, PXDC1, COL4A2, EVPL, MTCL3, BLCAP, ERO1A, NABP2, MCF2L, CHCHD6, FAM194C, KIAA1549L, STRADA, SDK1, ERICH1, SUCLA2, TRIM14, BMP8A, PCDHB6, PRDM10, ZDHHC11, APOM, SFRP1, TEX2, ADAMTS2, SEMA5B, RAPSN, HSP90AB1, FCSK, SLC27A1, CAPN8, KCNIP3, C12orf56, HNRNPF, TPO, MEOX2, CCDC88B, DGKZ, SH3BP4, CD37, VAV2, VIRMA, GRIA1, PUF60, FAM149A, GYG1, ZNF446, SIPA1, MSRA, PPAN-P2RY11, RALGAPA2, SCG5, GPR19, GRHL2, CTBP1, TRIM59, LTBP4, NPHS1, USH1C, TAFA5, SPACDR, PTPRN2, SLC14A1, ABR, UBE2Q2, HLA-DRA, PCDHGA4, ELF5, SYNJ2, TRPC4AP, NOS1AP, CLDN10, RPS6KA2, KCNN1, KRT81, UGT1A6, TRANK1, SNX29, RAVER1, COL1A1, ZFPM1, UST, FARP1, SLC67A1, DNAH17, B4GALNT3, PCDHGA1, TBC1D9, PPP1R14A, WDR1

Column: Data_Sheet_1.xlsx-Table_S2-Symbol
Caption: Click here for additional data file
Genes (564): CADM1, GNAI2, HIC2, FOXP1, RGS12, ACSF3, MELTF, USH1C, HLF, BIN1, PPFIA3, MIB2, PEG3, CABP1, MRGPRX4, JARID2, VARS1, CALD1, MAS1L, NMT1, EBF3, CAMKK2, NXN, HRH1, PLAG1, UBXN6, SETDB1, VIM, SLC6A4, RBM47, WDR37, PTPRF, ZNF331, SENP3, FCGR2C, MCEMP1, NMRK2, GPR37L1, SFXN3, RELA, COASY, CBX6, HRAS, RBP1, ASL, FARP1, UGT3A1, LZTS2, NEDD4L, CCDC90B, TBX2, MNT, PXDNL, PITPNM1, FOXK2, DCAF7, TTYH3, CSF1R, WDR18, MRNIP, SLC7A8, AXIN2, LGR5, CASP10, SLC9A1, SMAD3, SPON1, TRIM26, CHSY1, NPHS1, SLC35F3, GPR108, C22orf42, CTBP1, RBPMS, ANKS3, BRSK1, TRIM60, SKI, TRIOBP, TLE3, NFIC, ELFN1, TBC1D8, JCHAIN, TMEM184A, INF2, TSPAN9, RASAL2, IQSEC1, DCN, FGF17, CFD, SLC16A3, SPRN, GNA11, PSMG3, ASGR1, FCRL3, HDAC4, CRTAC1, IL6ST, LFNG, ABTB1, PNLIPRP1, UROS, KIF26A, LRRC41, HPCAL1, ACP4, MBD3, SYNPO2, PNPLA2, PKNOX2, TONSL, TRRAP, ESR1, FSCN1, UBE2J2, SPRR1A, PIK3R5, PDZRN3, CDC20, FBRS, PCGF3, GMDS, ZDHHC12, FBXL6, CCDC85C, LRBA, AGAP3, SNX15, AFP, MAST3, DLG4, BHLHE40, DNAH17, YJU2B, SLC25A23, SAMD11, MEGF10, CCDC88C, AEN, ENTREP3, GPX5, RBFOX3, KCNIP1, PARP8, MAN1B1, MAPK8IP3, ARHGAP45, ANXA11, SPNS2, TPCN2, PIEZO1, CLEC17A, PLCH2, ACOT7, TM4SF5, BOP1, SOFU1, SLC29A1, ASPNAT, AGAP1, S1PR4, CLEC11A, TRAF7, NAALADL1, MRPL11, IFITM1, PLCG2, SCP2D1, CNNM1, SEPHS1, TCF21, MET, NRBP2, GSDMA, VAV2, REC114, COLGALT2, SRPK2, OPA1, SH2D5, JCAD, AURKC, TBC1D17, GAK, PDE8B, PNLIP, MYH1, ARL5C, FAM181A, PKP4, MKNK2, MACROD1, STXBP2, RBP4, ONECUT2, CASZ1, ANGPTL6, DDHD2, DUSP8, ITGAD, PPAN-P2RY11, JAG2, NUDT1, SS18L1, SPSB1, S100A11, NXPH1, CXXC5, SEC31B, NKD1, CHRM1, APC2, EHBP1L1, LAMB2, SELENOV, PTPRU, ARID5A, PCCA, GRAMD1A, LTA, PRSS3, PRKCH, ZBTB12, ZFHX3, HLA-E, FBXO17, RYR1, CUX2, CLYBL, PRR5, ADRA1B, POU2F1, GNA15, RILPL2, AQP9, CHST11, DPP9, FLYWCH2, AP1M2, CEACAM16, RCOR2, FOXK1, COL4A2, BRD9, MAP9, CMIP, EFNA2, RAPGEF4, FRK, ITPRIP, ZMIZ1, RUNX2, TLR5, SLC43A2, ARHGEF7, PZP, MAST1, VWA1, SRSF9, TMTC1, ATP2B4, BTC, DHRS12, TSSC4, BCAM, KIFC3, ICAM3, CPN2, INPP4B, MYOM1, M1AP, PIP, CAVIN2, DAB2, CCDC57, BSG, STMN3, TRIM72, RNF144B, LYPD4, OR56A4, GABBR1, STEAP3, OR52B6, NFE2L1, HSBP1L1, GP1BB, MIDEAS, ARL2, SYNE1, PRDM1, LIMS2, AARD, CACTIN, CHLSN, COL18A1, SLX9, POFUT2, IRAK3, C3, RAG1, COL5A1, CHP2, CACHD1, PIP5K1C, ZMIZ2, PRELID3B, SIRPA, BHLHE41, RFLNB, CCKBR, ZFHX4, ENPP2, PRMT2IP, MAFK, ZBTB7B, GIPR, DAXX, HSD17B2, GPRIN1, TGFBI, CEP112, PPEF2, NCAM1, RAI1, LHB, SBNO2, ABCA7, PEX14, CHRNA3, COMT, HLA-DRB1, GXYLT2, TLE2, D2HGDH, ATP6V0A2, DHRS3, BCL9, PEX26, CACNB2, MYO1C, ALOX5, SAPCD1, TSBP1, ZGLP1, IMPG1, NBEAL2, CYB561, HOMER2, DYNLL1, TSPAN17, LLGL1, SORCS2, GRIN2D, MAGI1, TTC12, ITIH4, KASH5, GLI2, TSPYL1, SULT2A1, SSBP3, AQP8, MAP3K6, SRSF6, BAHD1, SKIDA1, XRCC3, APBB1IP, OSMR, CCNG2, CCDC154, B3GAT2, IQCE, SCT, WIPI2, THSD4, EPHB2, DYNC1H1, CSF3R, ATP6V0E1, PNLIPRP2, NTNG2, GJA5, TSTD1, TLCD3B, PC, AGAP2, GDPD5, RSPH10B, IFT140, PACS2, PDE11A, IGSF9B, MAB21L2, TMEM154, PLPP2, DDR1, ATP10A, STX1B, ABLIM1, SLC6A1, CTDSP1, LMAN1L, ODAPH, PLEC, CYP2C8, MTA1, SFSWAP, POLR2I, ADGRA1, RHBDF1, PNKP, PTCHD3, FN1, ARHGEF15, NRG1, TNXB, STARD9, ZFPM2, C2CD4B, COX7B2, KCNS3, PRKAR1B, C1RL, DIPK1B, TTC21B, DLL3, NDNF, GAD1, CD3D, RP1, NOBOX, DLGAP2, ZC3H3, EPS8L1, XKR6, IGF2BP3, NET1, CPNE8, HLA-C, SAMD4A, DHX16, TBCB, ZFPM1, PIP5K1A, MS4A13, ZC2HC1B, ACTN1, NPAS3, IFFO1, SCAND3, PIK3R6, CARHSP1, ANKRD24, RBM42, CNGB3, MYH2, GET4, DMTN, TAS1R3, BCL11B, OR8B8, DOCK9, ATAD3A, BFSP2, JAM3, MNMIP1, NLGN1, WFDC6, CPLX2, PLXNB2, GATA4, IGF2BP2, DNHD1, PLAT, PDE6B, NOL10, WNT8A, CDC50B, AMPD1, EEF2, KLK4, IL5RA, POFUT1, TBX15, MED15, CLDN14, CPLX1, FYN, PRR12, MAD1L1, TG, CA5A, ADCY3, PAPOLB, GRHL3, MC3R, CYFIP2, PARD3B, SH3BGR, APP, PCSK6, PLEKHH3, KCNK5, AFAP1L1, CDC5L, LAMA5, BST2, CTBP2, ZBTB16, ELOF1, GSTA1, ARRDC1, IL21R, CBX4, ALOX12B, CREB5, TNFRSF1A, ATOH8, FASN, SLCO4A1, KLRD1, COL4A3, GP6, AGO2, DYNC2H1, PDE4A, CGNL1, CAPN1, RGL2, IGF2BP1, LRP8, CHRM5, ZNF860, SYN2, CCDC172, GAS7, CRAMP1, IRF4, RHBDF2, CASKIN1, PDE4D, ITPKB, CCL8, GNB2, LRP5, DEAF1, LCK, CDC42EP5, PRSS8, OR2H1, MEST, AOPEP, FNDC7, OLFM2, PDLIM5, USHBP1, CD3G, AP2A2

Column: Data_Sheet_1.xlsx-Table_S5-Symbol
Caption: Click here for additional data file
Genes (304): SLC7A4, GREM2, SEMA3B, ZIC4, ALPP, ECHDC2, FAT1, ARHGAP39, ATP11A, CNTNAP1, GCC1, WDR90, MRC2, ZNF831, MYADML2, GSTT1, CASD1, RBFA, PXDN, CLTCL1, TOR4A, LY6G5C, RAB19, GPR19, HOXA5, SLA2, KIAA0319L, C12orf56, TNFRSF25, ARHGEF17, LIN28A, NFATC1, TRIM59, PRKN, PCDHGA2, ZFYVE28, MSRA, KALRN, SLC14A1, UGT1A6, DRAXIN, GRIA1, TPH2, PCDHB16, SFRP1, HMOX2, TEX2, PIWIL3, MYT1L, RALGAPA2, PFDN6, HEPACAM, RXFP3, ENTPD1, CCDC88B, ALLC, UNC79, PCDHB15, GYG1, QTGAL, CCDC102A, SVIL, SAMM50, CHCHD6, CSF1R, CACNA2D2, MAPK14, MOSMO, CBLL1, PGLYRP2, ACYP1, ADAMTS2, ZFPM1, BMP8B, LYPD6, TRPC4AP, CAPN8, KCNK10, MAP1LC3A, IPPK, KCNMA1, HLA-DRA, PRKAR1B, PRKCZ, COL1A1, PLEKHG4B, CLSTN2, ZNF586, TIAL1, FHOD3, SCG5, KLHL26, GPR151, DNAAF5, CAMKV, VIRMA, DGKQ, NRSN1, HEATR6, FAM149A, TSHR, MYO16, PPP6C, DNAH17, SEMA5B, UPF1, GRHL2, MUC20, FERD3L, EHMT2, ZDHHC11, RFX2, SART1, KIF17, ATP13A2, XKR5, ZNF280D, FBXO22, RNF39, PCDHGA1, SLC2A9, BTBD19, ABCC5, STRADA, ABR, JAKMIP1, B4GALNT3, CCDC40, CYB5A, FNDC3B, GARIN1A, RHOU, SCARB1, FAM20C, ERICH1, PAX6, NSG1, PCDHA2, ZNF71, B4GALT7, HSP90AB1, PCDHGA4, KCNQ1, FCHO1, NRCAM, KCNIP3, STAB1, KCNA5, ZZEF1, PXDC1, MYO18B, BANK1, SMOC2, SDK1, SPG21, RADIL, SNTB1, TBC1D9, WDR1, WDR35, MMP21, NCLN, POMC, VPS37B, TPO, PAXBP1, CTNND2, CYP2F1, CDH23, TRIM14, HOXA7, SPEG, LSAMP, VPS53, COL18A1, SLC45A4, KIR2DL4, SIPA1, APOM, RALGDS, FBN1, EIF4G1, SUMF1, MOCOS, MUC5B, SLC12A5, PRDM16, SLC67A1, UST, MROH5, HAPLN4, NOS1AP, WDR81, PLA2G4F, COL4A1, RAVER1, RIPOR2, SDHAF2, ADARB2, LRRC41, USH1C, SLC9D1, PTN, WDR70, PRDM10, APOBEC3G, DIP2C, NABP2, ESRRG, PDCD1, PLEKHM2, ADAM8, TIAM1, RHPN1, AP2S1, FAM194C, RAPSN, HDLBP, FCSK, RGMA, BOLA1, LYSMD1, R3HDM2, FAM193B, FHDC1, GCK, NPPA, GPR15, ERO1A, KRT81, KHDC1, ST7, SPACDR, ZNF518B, TCIRG1, HNRNPF, PTPRN2, UBE2Q2, ATP2A3, SLC27A1, MEST, PCDHB12, SOX1, CFAP43, TRANK1, MKS1, SPG7, BLCAP, SYNJ2, MYBPH, MVD, PIGB, LTBP4, PPP1R14A, GRM5, MOV10, FARP1, MTCL3, ZNF446, CD37, LRP1, AP2A2, SH3BP4, BMP8A, KCNN1, PIK3CD, SNX29, PON3, GNPDA1, TCF25, PUF60, MCF2L, SUCLA2, CLDN10, RBM4B, HNF1B, GLB1L2, EVPL, TAFA5, INSC, SREBF1, MEOX2, GLO1, DPYSL4, OBSCN, RASGEF1C, LHCGR, ANGPT2, DGKZ, TNS3, PPAN-P2RY11, ELF5, KIAA1549L, TF, SND1, PCDHB3, TNFRSF1B, PC, ZC3H13, RNF144A, PCDHB6, RPS6KA2, SCCPDH, NR2E1

Column: Data_Sheet_1.xlsx-Table_S6-Symbol
Caption: Click here for additional data file
Genes (556): PXDNL, ITGAD, STXBP2, WIPI2, PIP5K1C, NRG1, DLG4, ATOH8, FRK, NMT1, BRD9, PDE4A, UBE2J2, ZFHX3, PZP, MAD1L1, TRIM26, PIK3R5, NLGN1, BFSP2, KCNS3, ADGRA1, CEACAM16, ABTB1, FASN, AGAP2, ZBTB12, FOXK2, CACTIN, CCNG2, RGL2, DHRS12, SAMD11, TMEM184A, D2HGDH, CPN2, BOP1, XRCC3, TTYH3, PRKCH, RUNX2, NBEAL2, CD3G, CYP2C8, HRAS, NAALADL1, SPON1, RAI1, APP, PNKP, GNB2, NOBOX, SAMD4A, AURKC, PACS2, TLE3, ARHGEF7, LTA, JARID2, ZBTB7B, GMDS, MAFK, RBFOX3, BAHD1, TSPYL1, NPAS3, GRHL3, SBNO2, FLYWCH2, TRRAP, VARS1, BIN1, PDE6B, C1RL, NFIC, EHBP1L1, CTBP2, ANKRD24, FYN, KIFC3, PNLIP, ZC3H3, AGAP1, DYNC2H1, ARRDC1, ANKS3, PPFIA3, DAB2, PEX26, PNLIPRP2, MTA1, KCNIP1, CCDC90B, CEP112, MRGPRX4, HOMER2, ADCY3, BRSK1, PAPOLB, PIK3R6, DCN, CYB561, CA5A, RBP4, MRNIP, CHST11, AP1M2, CNNM1, AGAP3, ZBTB16, DLGAP2, AFAP1L1, IFT140, PITPNM1, PLXNB2, PRMT2IP, LIMS2, CD3D, APBB1IP, IL21R, GET4, TLE2, MELTF, CCDC85C, AMPD1, NOL10, HLA-DRB1, ASGR1, RELA, SYN2, SIRPA, OSMR, CLDN14, DEAF1, ENTREP3, COMT, HLA-C, INF2, ZGLP1, SLC29A1, CGNL1, ALOX12B, SPSB1, ZNF331, IGSF9B, PIP, SAPCD1, PEX14, AXIN2, TLR5, MAST3, HLF, NUDT1, VWA1, AQP9, RHBDF1, EBF3, CHRNA3, ANXA11, CHRM5, PEG3, COL4A2, TNXB, CASZ1, ITIH4, IFITM1, IRF4, CTBP1, MAB21L2, CARHSP1, GPX5, NEDD4L, KLRD1, CACNB2, C22orf42, PARD3B, YJU2B, MAN1B1, UGT3A1, POFUT1, HPCAL1, GSDMA, RBP1, EPHB2, SRPK2, PLEC, ATAD3A, GPR37L1, SFSWAP, RBM47, CCL8, STEAP3, RBM42, CYFIP2, SPRN, CHLSN, CCDC57, ARL5C, TMTC1, MIDEAS, ACP4, HRH1, OR56A4, CHSY1, MYH2, SLC7A8, LFNG, GAK, ITPKB, DPP9, LYPD4, ZMIZ1, UROS, RAPGEF4, CFD, SOFU1, JAM3, DIPK1B, MAP9, RNF144B, TTC21B, OPA1, PRELID3B, JAG2, TSPAN17, CXXC5, SS18L1, BHLHE40, TNFRSF1A, POFUT2, PLAG1, CADM1, APC2, STX1B, MYH1, ITPRIP, ENPP2, CLEC11A, SYNE1, RYR1, CCDC172, ASPNAT, TBC1D8, CDC50B, KLK4, TRIM72, TM4SF5, RHBDF2, SELENOV, IFFO1, CCDC88C, SLC35F3, SKI, ADRA1B, SYNPO2, VAV2, SLC6A1, FOXP1, PTPRF, SULT2A1, RSPH10B, PKNOX2, CCKBR, CDC42EP5, AFP, PNLIPRP1, RILPL2, CRTAC1, ACSF3, GP6, PRR5, CDC20, FBXL6, ASL, DNHD1, MIB2, WNT8A, PRSS8, SPRR1A, SCP2D1, SCAND3, LHB, ATP10A, SLX9, SEPHS1, CNGB3, GNA11, SLC9A1, AOPEP, CPLX2, CAMKK2, IGF2BP1, BST2, PKP4, CABP1, DMTN, RAG1, SNX15, COL5A1, NMRK2, KIF26A, MACROD1, BCAM, POLR2I, FSCN1, ATP6V0A2, TAS1R3, TSTD1, TRIOBP, FGF17, OR8B8, FN1, PPEF2, BCL9, SEPTIN9, PDE4D, BHLHE41, PNPLA2, PLPP2, WFDC6, IMPG1, PCGF3, GSTA1, CHRM1, SRSF6, TTC12, LRBA, FCGR2C, WDR18, PRSS3, LGR5, ARHGAP45, AGO2, C3, TLCD3B, REC114, PTPRU, GNA15, CALD1, FBXO17, OR52B6, SETDB1, KASH5, ABLIM1, CMIP, SH2D5, RASAL2, ARL2, MET, TMEM154, LLGL1, ATP2B4, ELFN1, GATA4, ZC2HC1B, DDHD2, ANGPTL6, PARP8, ALOX5, CACHD1, COLGALT2, GLI2, DDR1, LZTS2, S100A11, USHBP1, TBX2, GAD1, INPP4B, WDR37, IRAK3, EEF2, ACOT7, IQCE, IGF2BP2, FBRS, ONECUT2, PDZRN3, ARID5A, MKNK2, MAP3K6, PRDM1, TBC1D17, ARHGEF15, MYOM1, ACTN1, CBX6, TONSL, HDAC4, HSD17B2, MAS1L, LRP8, BCL11B, LRP5, ELOF1, GABBR1, LMAN1L, NTNG2, THSD4, SLCO4A1, SEPTIN4, GPR108, TGFBI, IQSEC1, IL6ST, NDNF, MAGI1, CAPN1, GXYLT2, HSBP1L1, OLFM2, IGF2BP3, PTCHD3, PLCG2, ODAPH, TPCN2, CLEC17A, CDC5L, SLC43A2, SCT, MC3R, LAMB2, PCSK6, COL4A3, CHP2, SORCS2, SENP3, PRSS57, NXPH1, ZMIZ2, TCF21, NPHS1, GPRIN1, DYNC1H1, DHX16, ZFHX4, DAXX, HLA-E, CBX4, FOXK1, HIC2, CAVIN2, CLYBL, PDLIM5, TRIM60, PRR12, RCOR2, NFE2L1, SRSF9, MS4A13, SFXN3, MCEMP1, TBCB, M1AP, CPLX1, GP1BB, PIP5K1A, B3GAT2, TBX15, KCNK5, PLAT, FNDC7, AEN, AQP8, ZNF860, NET1, NKD1, NCAM1, NRBP2, BTC, GRAMD1A, JCAD, COASY, LCK, SLC25A23, DYNLL1, CREB5, MAST1, CASKIN1, ESR1, AARD, CSF3R, SLC16A3, ICAM3, TG, PSMG3, S1PR4, CPNE8, RBPMS, SH3BGR, ZFPM2, TRAF7, DLL3, RGS12, COX7B2, FAM181A, GRIN2D, EPS8L1, PCCA, STMN3, MYO1C, IL5RA, GJA5, SMAD3, POU2F1, VIM, ATP6V0E1, PIEZO1, CRAMP1, TSPAN9, BSG, SLC6A4, NXN, CUX2, UBXN6, RFLNB, CCDC154, PDE8B, ZDHHC12, C2CD4B, PLEKHH3, MEGF10, GNAI2, MNMIP1, JCHAIN, LAMA5, CTDSP1, MOB2, DUSP8, STARD9, PLCH2, EFNA2, GDPD5, MNT, ABCA7, GAS7, OR2H1, DOCK9, SEC31B, SPNS2, PDE11A, CASP10, GIPR, RP1, DHRS3, FCRL3, MBD3, TSSC4, SSBP3, TSBP1, XKR6, MAPK8IP3, MRPL11, SKIDA1, MED15, DCAF7

Column: Data_Sheet_1.xlsx-Table_S7-Symbol
Caption: Click here for additional data file
Genes (23): COL18A1, LRRC41, PPAN-P2RY11, USH1C, VAV2, BIN1, NPHS1, DNAH17, RGL2, CTBP1, MEST, PRKAR1B, CSF1R, BRD9, GABBR1, RGS12, MAPK8IP3, PCGF3, PC, COL4A2, AP2A2, FARP1, ZFPM1

Column: Data_Sheet_1.xlsx-Table_S8-Gene
Caption: Click here for additional data file
Genes (860): EVPL, HPCAL1, AP1M2, GRIN2D, SYN2, ACYP1, FN1, VPS37B, ADARB2, MEST, CA5A, AGAP2, PGLYRP2, SBNO2, FCRL3, BSG, LTA, MOCOS, IL21R, MRPL11, ZFPM2, RAPSN, SAPCD1, NRSN1, NPPA, CASP10, ARID5A, COL4A2, CTBP2, RILPL2, NOS1AP, AGO2, MYO18B, JAG2, ACOT7, BOP1, ADGRA1, PDE4D, IGF2BP2, KIF26A, ENTPD1, OPA1, SAMD11, CPN2, TBC1D8, MRNIP, DLGAP2, NAALADL1, PTPRN2, PLEC, LYPD6, GABBR1, CDC20, CCDC88B, FAT1, GYG1, RFX2, ZNF586, MMP21, B4GALT7, TPCN2, AGAP1, TSPAN17, PRKN, DYNC1H1, ZNF280D, CFD, PRMT2IP, SDK1, LRP8, BRD9, RYR1, CCKBR, ARL5C, BST2, COL18A1, SLC35F3, PRKCH, PITPNM1, RBM4B, MAPK14, FCGR2C, TGFBI, CHCHD6, EIF4G1, PFDN6, OR56A4, C12orf56, SORCS2, TTYH3, PDCD1, TBC1D9, XRCC3, SLC25A23, SOX1, GPR37L1, PUF60, POMC, MAB21L2, PRELID3B, CSF3R, ATOH8, B4GALNT3, ITGAD, PRSS3, FNDC3B, PKNOX2, QTGAL, OR52B6, FHOD3, SIPA1, RELA, C22orf42, NSG1, KALRN, NTNG2, GRHL3, TLCD3B, TNFRSF1A, CLEC11A, AFP, COL4A1, KCNK10, VARS1, RALGDS, ENPP2, NPHS1, SEPTIN4, SPON1, WFDC6, GLI2, HNF1B, IGF2BP3, TNXB, MAPK8IP3, KASH5, POFUT2, GP6, NOBOX, PDE4A, CACHD1, AQP9, RBP1, CRTAC1, NET1, EPS8L1, GAS7, CASZ1, ZFYVE28, ESR1, MED15, CREB5, ZMIZ2, POLR2I, WDR81, PTPRF, ZDHHC12, TBX15, CALD1, ZNF71, GDPD5, CEACAM16, SLC7A4, DHX16, LZTS2, SH3BGR, TRIOBP, RGL2, RBM42, PKP4, CYP2F1, SLC9A1, B3GAT2, PAPOLB, HAPLN4, FOXP1, PLXNB2, IQCE, HOXA7, KCNQ1, DNHD1, ZC3H3, EHBP1L1, MYBPH, PXDN, HNRNPF, AMPD1, SLC7A8, RBPMS, PLEKHH3, SFSWAP, ATP13A2, TTC21B, SEMA5B, GJA5, TMEM184A, MACROD1, LIN28A, RIPOR2, ACTN1, KCNK5, MRC2, TAFA5, KLHL26, PCDHGA2, GNAI2, INPP4B, LHB, SLC9D1, ZNF331, C1RL, ZMIZ1, SNX15, PON3, SFRP1, TIAM1, CACNB2, PCDHB12, RGMA, HSP90AB1, APOBEC3G, HEPACAM, IRAK3, CLEC17A, TF, ACP4, GLO1, TCF25, SFXN3, FOXK2, ARL2, PIWIL3, RHBDF2, TNS3, TLR5, SLC27A1, TOR4A, CYB561, PIP, LAMB2, OLFM2, CCDC40, CLTCL1, SCP2D1, DAXX, RHBDF1, BTBD19, NFATC1, NABP2, PNLIP, MOSMO, SCG5, MIB2, GMDS, HIC2, CNTNAP1, SLC43A2, PACS2, PLCH2, ARHGEF15, CNNM1, GLB1L2, UBXN6, PPP6C, MYO1C, ZC3H13, HRAS, SOFU1, GSTA1, GCC1, TSHR, IL6ST, ZGLP1, MC3R, CEP112, MELTF, ANGPT2, UBE2J2, SKI, DLL3, WDR1, GPX5, REC114, SPNS2, PCDHB3, AP2S1, SH3BP4, PNPLA2, DCN, STXBP2, MUC5B, CAMKV, SULT2A1, GET4, C2CD4B, FBXO22, DPP9, AEN, ATP2B4, BFSP2, ARRDC1, FCHO1, KIF17, INF2, BANK1, PLAG1, ERICH1, RFLNB, RXFP3, FAM181A, ARHGAP45, AOPEP, CAMKK2, MSRA, RNF144B, DOCK9, SND1, MEOX2, HSBP1L1, LGR5, EFNA2, PRDM10, SNX29, FYN, ATP2A3, VWA1, CTNND2, CHP2, TMTC1, POFUT1, SRSF6, CHRM5, OSMR, SEPHS1, PRSS57, CLDN10, DEAF1, FSCN1, ENTREP3, PRR12, XKR6, SUCLA2, DHRS3, KLRD1, CCDC154, ALLC, HOXA5, HOMER2, PIEZO1, ARHGAP39, LLGL1, SH2D5, GNA15, CABP1, FBRS, SLC29A1, FOXK1, HDAC4, PRSS8, HSD17B2, ECHDC2, SCT, TSPAN9, AFAP1L1, SYNPO2, MKS1, DIP2C, NRBP2, CBX6, STRADA, MVD, UGT1A6, CHSY1, D2HGDH, SDHAF2, GSDMA, GPR108, MYADML2, PEX26, BIN1, PXDC1, JCAD, CCDC85C, PAX6, GSTT1, SLC14A1, USHBP1, DDR1, COL1A1, HMOX2, FCSK, PCCA, FBXL6, AQP8, UPF1, ADRA1B, BHLHE40, PZP, SYNE1, SLX9, PLA2G4F, IQSEC1, NFIC, KLK4, CGNL1, CARHSP1, CLYBL, ATAD3A, CASD1, ELFN1, SLC12A5, TRIM60, SEMA3B, NR2E1, ALPP, SPRR1A, PARP8, MTA1, PTN, PLCG2, WDR90, SCAND3, LHCGR, ZFPM1, ABR, MAST1, KRT81, GRHL2, ACSF3, RBM47, PSMG3, BOLA1, SLC45A4, CXXC5, S1PR4, BRSK1, ATP10A, RAG1, TRIM72, PRKAR1B, MS4A13, SLC16A3, JARID2, TIAL1, PCDHB16, LRP5, NCAM1, CDC42EP5, NDNF, TCF21, PLAT, RAI1, TNFRSF1B, VPS53, GAK, LYSMD1, RASGEF1C, KCNA5, RAB19, APP, FNDC7, KIFC3, MAP1LC3A, HLA-DRB1, GNB2, IGSF9B, MAP9, CCL8, MCF2L, AARD, GPR19, HLF, AGAP3, MCEMP1, PPAN-P2RY11, M1AP, SLCO4A1, SPG7, BHLHE41, DGKZ, THSD4, APBB1IP, CNGB3, FAM194C, NRCAM, DHRS12, NOL10, DNAAF5, SREBF1, RGS12, SLC6A1, TMEM154, TBX2, HLA-E, LTBP4, SAMM50, IPPK, SPSB1, ZBTB12, MOB2, SCARB1, PTCHD3, USH1C, MEGF10, TLE2, DDHD2, FRK, LSAMP, KIAA1549L, CMIP, IFT140, LCK, OR8B8, SLC6A4, RASAL2, GATA4, ITIH4, ABCA7, ZZEF1, ANKRD24, BCAM, RAPGEF4, ZFHX4, SEPTIN9, CLSTN2, HEATR6, DCAF7, CHRNA3, DRAXIN, SIRPA, RBFA, ST7, TBC1D17, ZC2HC1B, NEDD4L, WDR70, CTBP1, IGF2BP1, NUDT1, C3, PDE8B, CADM1, TM4SF5, PIGB, NXN, PTPRU, TRIM14, CBLL1, SUMF1, CCDC88C, SMOC2, TNFRSF25, RAVER1, BAHD1, NRG1, STX1B, COASY, DYNLL1, DLG4, CCNG2, CACNA2D2, RPS6KA2, AXIN2, PCDHB15, PRR5, KIR2DL4, MET, CTDSP1, ARHGEF7, ESRRG, NMRK2, TLE3, MYH1, PCSK6, GPRIN1, ADAM8, WNT8A, COLGALT2, LFNG, MUC20, PAXBP1, XKR5, JCHAIN, PIP5K1C, ANGPTL6, IMPG1, KCNIP1, TBCB, JAKMIP1, DPYSL4, MYOM1, MAGI1, WDR35, ATP6V0A2, WDR37, TEX2, CCDC102A, HLA-C, STMN3, SRPK2, TG, EEF2, OBSCN, SYNJ2, ASL, FASN, TTC12, ADCY3, CRAMP1, RUNX2, CDH23, BLCAP, ODAPH, BTC, PPP1R14A, EHMT2, SNTB1, R3HDM2, COL5A1, IRF4, FHDC1, CSF1R, GRAMD1A, HDLBP, ZNF860, CD3G, SEC31B, ARHGEF17, MAFK, TONSL, TRIM26, PDE11A, COL4A3, ALOX12B, ZFHX3, SPG21, PC, IL5RA, UGT3A1, MROH5, CD3D, NCLN, GRM5, MAD1L1, CHRM1, ITPRIP, MYH2, CYFIP2, FAM193B, TSSC4, CPNE8, CDC50B, STEAP3, FGF17, FBXO17, ATP11A, ABCC5, PDLIM5, GNA11, RSPH10B, EPHB2, HRH1, JAM3, DIPK1B, NXPH1, COMT, SETDB1, RALGAPA2, ADAMTS2, CYP2C8, TSPYL1, CHST11, SRSF9, UROS, COX7B2, APOM, S100A11, DMTN, ZNF446, STARD9, UBE2Q2, SLC2A9, ELF5, SCCPDH, CD37, FLYWCH2, PCDHA2, ICAM3, GARIN1A, GREM2, PCDHB6, UNC79, SS18L1, PIK3R6, LRBA, CCDC172, MYT1L, ZBTB16, GNPDA1, MAS1L, ZNF518B, SPACDR, MOV10, ALOX5, TPO, MKNK2, ABLIM1, NFE2L1, LRP1, TRRAP, CCDC57, CAVIN2, CCDC90B, GPR151, PEX14, PIK3CD, ONECUT2, PDE6B, PLEKHM2, SPEG, DAB2, SMAD3, FAM20C, TCIRG1, GIPR, TAS1R3, MAP3K6, AP2A2, ANKS3, PEG3, ZIC4, BCL9, SLA2, ASPNAT, DGKQ, YJU2B, MIDEAS, WDR18, BMP8A, RNF39, STAB1, PDZRN3, ZBTB7B, KCNS3, PCDHGA1, TRIM59, ATP6V0E1, NPAS3, ASGR1, NLGN1, POU2F1, PNLIPRP1, CAPN1, CHLSN, CPLX1, VIM, ZNF831, FARP1, PCDHGA4, MNMIP1, GCK, KIAA0319L, KCNMA1, CYB5A, PRDM1, GP1BB, DNAH17, VAV2, RP1, TRPC4AP, ABTB1, PLPP2, INSC, EBF3, PIK3R5, LYPD4, GPR15, PNKP, GAD1, PNLIPRP2, FAM149A, MRGPRX4, RHOU, TRAF7, TSBP1, SKIDA1, OR2H1, PPEF2, PARD3B, PIP5K1A, LMAN1L, CACTIN, LRRC41, CDC5L, SLC67A1, RBFOX3, NBEAL2, MNT, GRIA1, ERO1A, KHDC1, UST, LY6G5C, FERD3L, FBN1, PXDNL, BMP8B, NKD1, SSBP3, SELENOV, CFAP43, NMT1, KCNIP3, GXYLT2, PLEKHG4B, DYNC2H1, IFFO1, RBP4, APC2, CUX2, PRKCZ, CASKIN1, WIPI2, ANXA11, SENP3, RADIL, PPFIA3, VIRMA, KCNN1, ELOF1, MYO16, MTCL3, TPH2, PCGF3, SPRN, RNF144A, RCOR2, HLA-DRA, CLDN14, TSTD1, DUSP8, SAMD4A, PRDM16, TRANK1, LAMA5, ZDHHC11, CBX4, MAST3, MAN1B1, SVIL, LIMS2, RHPN1, AURKC, CPLX2, BCL11B, CAPN8, MBD3, ITPKB, SART1, IFITM1

Column: Data_Sheet_1.xlsx-Table_S8-IPA_Alias
Caption: Click here for additional data file
Genes (854): C22orf42, HOXA5, TAFA5, RHOU, ZNF831, TLE3, HSD17B2, NFIC, SLC29A1, NRCAM, PLCH2, PDLIM5, MYOM1, NDNF, CPLX2, TEX2, GABBR1, KCNK5, RASAL2, NEDD4L, LZTS2, S1PR4, SPRN, COL4A3, EBF3, PFDN6, SLC27A1, LRBA, HEPACAM, PCDHGA1, COLGALT2, IFT140, RADIL, CA5A, FHDC1, PTPRF, CDC42EP5, DHX16, ACTN1, SH3BP4, SBNO2, C3, CHRNA3, SCG5, PPEF2, TLCD3B, TAS1R3, RBFOX3, CCNG2, GRHL2, PCDHGA2, ABTB1, ADAM8, NPHS1, NLGN1, SLC16A3, FARP1, ZDHHC11, POMC, MYO18B, SRPK2, CLYBL, TTYH3, GP6, CTDSP1, POFUT2, LAMB2, ARRDC1, TRIM59, UBXN6, TSSC4, CHLSN, COL4A2, PRR12, KCNQ1, MYO16, CAPN8, GNAI2, ZBTB16, MYO1C, GMDS, CALD1, COMT, SKI, ZBTB7B, ZMIZ2, MOV10, QTGAL, APC2, NXN, GNA11, MAD1L1, THSD4, TRAF7, ADARB2, KCNA5, DCAF7, ZC2HC1B, AGAP1, FN1, NXPH1, FNDC3B, SH3BGR, CAVIN2, ALOX5, GRIN2D, SYN2, YJU2B, CCDC154, LTA, NPAS3, PUF60, VPS53, WIPI2, CD3G, ATAD3A, DNAAF5, COL18A1, CAMKV, RAB19, SCCPDH, CBLL1, HNRNPF, ZFYVE28, ZNF586, DLG4, ZNF860, WDR37, TRRAP, BRSK1, MAP1LC3A, ESR1, EEF2, CFD, JAG2, PXDNL, MAB21L2, LIMS2, MOCOS, PIK3R5, AP1M2, UGT1A6, PNPLA2, FNDC7, ALPP, MUC20, PRSS3, CTBP2, IQCE, PARD3B, CTBP1, PRKCZ, PTN, KLK4, PKP4, PLEC, VIM, CYP2F1, BHLHE41, CEACAM16, PIP5K1A, GXYLT2, UGT3A1, LYPD6, IL5RA, PGLYRP2, ASPNAT, ALLC, SEPTIN4, RBFA, MSRA, FAM149A, PTPRU, HSP90AB1, SUMF1, ACYP1, REC114, PRDM1, COASY, NMT1, MCF2L, PXDC1, PIWIL3, HDLBP, ARHGAP45, M1AP, COX7B2, NTNG2, IQSEC1, ABCC5, MAP9, HLA-DRB1, SCARB1, TM4SF5, ACP4, HNF1B, KALRN, KIR2DL4, CRAMP1, SFSWAP, POU2F1, FAT1, ADCY3, INSC, HLA-E, CLSTN2, KCNIP1, KCNS3, MROH5, TNFRSF25, GNPDA1, CAPN1, PACS2, ZFPM1, MOSMO, SRSF6, CAMKK2, ARL2, PPFIA3, KRT81, CADM1, TTC21B, NABP2, USH1C, CABP1, WDR70, AGAP2, CREB5, SREBF1, PDE6B, FBXO22, RHPN1, SYNPO2, TSTD1, MEGF10, CYB561, R3HDM2, ITIH4, MYT1L, RBP4, SLC9A1, GSTA1, AOPEP, MYADML2, EHMT2, EPHB2, JAM3, SAMM50, PCDHA2, PRSS57, PTCHD3, MKS1, CCDC57, SKIDA1, DOCK9, CYFIP2, ARHGEF15, CPNE8, LLGL1, MYBPH, VWA1, ARHGAP39, PRDM16, EVPL, TRIOBP, ZNF280D, PLEKHG4B, PON3, CMIP, SLC7A8, CNTNAP1, KASH5, SMOC2, TSPAN17, PCCA, HAPLN4, DDHD2, CD37, CACNA2D2, SOX1, CDH23, LRP5, LY6G5C, CCL8, ATP2A3, KCNN1, ALOX12B, PCSK6, INPP4B, IRF4, NOBOX, JCHAIN, CGNL1, MMP21, LFNG, SENP3, CLTCL1, GRAMD1A, IGF2BP2, PSMG3, GREM2, NMRK2, ANKRD24, MNMIP1, ZNF518B, GCC1, STX1B, LYSMD1, SULT2A1, NOL10, RYR1, DDX39B, CTNND2, EIF4G1, LRRC41, WFDC6, BTBD19, MAP3K6, APBB1IP, SPG21, TRPC4AP, SSBP3, RXFP3, CLEC11A, CACTIN, RBM42, VAV2, BHLHE40, PNKP, DHRS3, PAX6, GCK, C12orf56, CASP10, ECHDC2, COL1A1, RGL2, MIDEAS, FCGR2C, PPP6C, NR2E1, MYH1, IGSF9B, SH2D5, DAXX, TSHR, GAK, COL4A1, ZGLP1, GLO1, RASGEF1C, FCHO1, PKNOX2, NRG1, SEMA5B, DEAF1, PRELID3B, CFAP43, GNA15, MTCL3, MRPL11, PEX14, ST7, HEATR6, SPACDR, MEOX2, DGKQ, UROS, RAVER1, BSG, KLRD1, MAN1B1, UBE2J2, MVD, NSG1, ELF5, APOBEC3G, GAS7, OBSCN, TIAM1, HRAS, TPCN2, MS4A13, UPF1, IPPK, RHBDF1, SEMA3B, ONECUT2, FERD3L, HDAC4, RCOR2, PLPP2, JARID2, TONSL, RAG1, CHCHD6, CYP2C8, GLI2, GATA4, COL5A1, SLC6A1, ANXA11, SS18L1, PRKCH, CCDC102A, HMOX2, TBC1D9, NFE2L1, GET4, RAPGEF4, GYG1, IRAK3, SCAND3, UBE2Q2, APOM, B4GALT7, MRNIP, SPG7, SLC45A4, PRR5, SFRP1, FOXP1, SLC12A5, LHCGR, NET1, ADRA1B, DPP9, OSMR, LHB, FBRS, S100A11, RFLNB, PNLIPRP2, RNF144A, OLFM2, CHRM1, MNT, KCNMA1, DYNLL1, AARD, BANK1, DIPK1B, DYNC2H1, SLX9, PNLIPRP1, GIPR, ATP10A, MOB2, DPYSL4, PRKN, PPAN-P2RY11, RGS12, BIN1, RGMA, FOXK2, ZC3H3, ANGPT2, GPR37L1, CARHSP1, ARL5C, PITPNM1, GPR151, SNX29, ZNF71, TPO, SLC43A2, TCF21, ZNF331, MKNK2, ERO1A, BRD9, OR2H1, TBX15, TBCB, SLC67A1, ANGPTL6, CEP112, ADAMTS2, DLL3, SAPCD1, PLAG1, PLA2G4F, CCDC88B, SLC35F3, PEX26, DNAH17, FRK, ATOH8, ARID5A, STMN3, MUC5B, SRSF9, BMP8B, TMTC1, MIB2, POLR2I, AXIN2, TIAL1, FBN1, AQP8, MED15, OR52B6, SEC31B, CSF3R, DGKZ, SDK1, TBX2, SOFU1, B3GAT2, SUCLA2, RALGDS, CASKIN1, NFATC1, CBX4, CLDN10, MCEMP1, MBD3, ATP6V0E1, TTC12, CLDN14, APP, LCK, ITPKB, RP1, PAPOLB, TRIM26, CLEC17A, SYNJ2, SCT, MYH2, TPH2, MRC2, HLA-DRA, ABR, RHBDF2, TOR4A, CPLX1, HLA-C, SLC25A23, MTA1, TNS3, CNGB3, STXBP2, AP2S1, LTBP4, ERICH1, BOLA1, KIF26A, PIK3CD, KIAA1549L, RFX2, ITGAD, ELFN1, PCDHB3, SORCS2, SIRPA, MRGPRX4, PCDHB16, MAGI1, SLC14A1, SPRR1A, IL6ST, BMP8A, CHRM5, POFUT1, PRMT2IP, SEPHS1, GPX5, ZDHHC12, ZBTB12, GARIN1A, GPRIN1, CSF1R, ENTPD1, AFP, LAMA5, SLC6A4, BOP1, CBX6, IMPG1, CCDC85C, TRANK1, ENPP2, TMEM154, HIC2, TSPYL1, FASN, AMPD1, FCSK, NAALADL1, PRSS8, BLCAP, RNF144B, GJA5, MET, NRSN1, PNLIP, EFNA2, LYPD4, KHDC1, NCAM1, ATP13A2, IGF2BP3, TNXB, CASD1, C2CD4B, ZMIZ1, WDR35, STAB1, PDE8B, GSTT1, FGF17, KIF17, FHOD3, GP1BB, VPS37B, PDE4A, PDE4D, AQP9, STEAP3, MAPK8IP3, OPA1, ZZEF1, C1RL, AGAP3, IL21R, SEPTIN9, INF2, RBP1, BCL9, BAHD1, SLC2A9, SAMD4A, ATP2B4, ATP11A, TMEM184A, LRP8, MEST, SAMD11, HOXA7, LRP1, MC3R, SND1, FAM3B, MAST1, PDCD1, AGO2, PLEKHH3, MAS1L, ADGRA1, SART1, CDC5L, TNFRSF1B, SLCO4A1, PEG3, IFITM1, WDR81, ASGR1, JAKMIP1, SIPA1, FSCN1, PAXBP1, CCDC88C, SPEG, BTC, LIN28A, SNTB1, DAB2, DLGAP2, CCKBR, TCIRG1, CHST11, IGF2BP1, MACROD1, HRH1, AFAP1L1, ZFPM2, SETDB1, NKD1, RELA, CACHD1, FAM193B, RBPMS, SLC9D1, FCRL3, AEN, GLB1L2, PPP1R14A, FAM20C, GNB2, TNFRSF1A, NRBP2, CUX2, USHBP1, PLEKHM2, RUNX2, SVIL, EPS8L1, PCGF3, PRDM10, ANKS3, MAST3, D2HGDH, WDR18, ICAM3, KLHL26, DHRS12, NOS1AP, DYNC1H1, SNX15, AURKC, CNNM1, SYNE1, GRM5, ZFHX3, WDR90, RAI1, ODAPH, XRCC3, TSBP1, SCP2D1, ZC3H13, BCAM, ZFHX4, FLYWCH2, PCDHB12, ACSF3, XKR5, CPN2, PTPRN2, PRKAR1B, ACOT7, HLF, PCDHB6, DRAXIN, PLXNB2, NBEAL2, UNC79, OR8B8, FBXL6, RPS6KA2, KCNK10, SPSB1, XKR6, ARHGEF7, NCLN, PDE11A, KIFC3, DUSP8, MAFK, PIP5K1C, GRIA1, MELTF, NPPA, GSDMA, SLA2, B4GALNT3, CACNB2, HPCAL1, ITPRIP, DIP2C, RBM47, ZNF446, TRIM72, TG, BFSP2, BST2, CCDC172, PZP, TRIM14, STRADA, ZIC4, RILPL2, ELOF1, PIP, LSAMP, CYB5A, CCDC90B, ASL, PIGB, TRIM60, PCDHB15, SDHAF2, LMAN1L, ABCA7, CASZ1, TSPAN9, GAD1, STARD9, CXXC5, TLR5, CHP2, FBXO17, SMAD3, ARHGEF17, CCDC40, TCF25, DDR1, ESRRG, VARS1, IFFO1, FAM194C, GPR108, BCL11B, RIPOR2, SPNS2, PIK3R6, PIEZO1, WDR1, CDC20, AP2A2, DMTN, MAPK14, FYN, TGFBI, RBM4B, LGR5, GRHL3, GPR15, DCN, CHSY1, PCDHGA4, PLCG2, WNT8A, SPON1, PC, NUDT1, UST, ABLIM1, RAPSN, KCNIP3, RNF39, CD3D, PLAT, CRTAC1, HOMER2, TLE2, CDC50B, PARP8, FOXK1, PDZRN3, TBC1D8, PXDN, HSBP1L1, TF, SELENOV, ATP6V0A2, SLC7A4, SFXN3, RALGAPA2, GDPD5, DNHD1, OR56A4, EHBP1L1

Column: fendo-08-00352.nxml--Unnamed_8
Caption: Table **2**  Summary of the ingenuity pathway analysis (IPA) network and pathway analysisFGF1LEPZDHHC7INFASHHTGFB1TP73HNF4ACBX5LOXL2
Genes (10): ZDHHC7, SHH, CBX5, TGFB1, IFNA17, HNF4A, LEP, LOXL2, TP73, FGF1
